Source: Rummagene, which extracts columns of genes from supplementary tables. Genes are given as human symbols even where the study used another organism, and not in the table's order.

Genes (5): DNMT1 CD274 VSIR GAPDH RPLP0
Column: main.nxml--Gene
Caption: mRNA were determined by quantitative real-time polymerase chain reaction (qRT-PCR). For detailed parameters, see **Table 1**  qRT-PCR conditionsGAPDHRPLP0APOBEC 3AAPOBEC 3Bp53PD-L1VISTADNMT1DNMT3a

Paper: PMC9645588
